Paper: PMC4924848
Gene lists read by software from the paper's tables and supplementary files (Rummagene). Names were converted to human gene symbols, whatever the organism studied; row order is not kept.

Column: pmed.1002053.s006.docx-0-Unnamed_1
Caption: only the IMSGC/WTCCC2 study were again concordant with our primary analysis (S1 Text and **S2 Table**)  Characteristics of SNPs from IMSGC/WTCCC2-only sensitivity analysis.This table provides the genetic effect sizes and p-values for the association of the BMI SNPs with MS in the IMSGC/WTCCC2 study.(DOCX)  Click here for additional data file
Genes (68): ERBB4, EPB41L4B, CADM2, NT5C2, MAP2K5, FPGT-TNNI3K, RASA2, CLIP1, HNF4G, KAT8, GNPDA2, DMXL2, FOXO3, HIF1AN, POC5, ELAVL4, QPCTL, ZC3H4, RPTOR, ETV5, TRIM66, PTBP2, HSD17B12, PRKN, PRKD1, ATP2A1, MC4R, KCTD15, RMC1, CADM1, ADCY3, TLR4, KCNK3, MTCH2, RALYL, SBK1, NLRC3, TCF7L2, GRID1, SCARB2, NAV1, BDNF, EHBP1, FTO, BCDIN3D, MTIF3, RABEP1, TMEM18, LINGO2, NEGR1, FHIT, RARB, GPRC5B, GBE1, TOMM40, TFAP2B, GRP, LRP1B, OLFM4, LMX1B, SEC16B, NRXN3, UBE2E3, STXBP6, PGPEP1, CCDC171, ILRUN, HIP1
